Source: Rummagene, which extracts columns of genes from supplementary tables. Genes are given as human symbols even where the study used another organism, and not in the table's order.

Genes (8): STK11, LEP, FOXO1, ADIPOQ, SIRT1, CCL2, GAPDH, IL6
Column: ijms-22-09885.nxml--Gene
Caption: Fisher Scientific, Inc., Waltham, MA, USA. The sequences of oligonucleotide primers are described in **Table 1**  List of primer sequencesSREBP-1PPARγC/EBPαTNF-αIL-1βIL-6MCP-1leptinadiponectinFOXO1SIRT1AMPKLKB1CaMKKGAPDH

Paper: PMC8468764
